Source: Rummagene, which extracts columns of genes from supplementary tables. Genes are given as human symbols even where the study used another organism, and not in the table's order.

Genes (8): VIM, FOXC2, FN1, CDH1, CDH2, CD44, TWIST1, SOX2
Column: 12672_2025_Article_2132.nxml-Table_1-Gene

Paper: PMC12037941
